Paper: PMC10575782
Gene lists read by software from the paper's tables and supplementary files (Rummagene). Names were converted to human gene symbols, whatever the organism studied; row order is not kept.

Column: 41380_2023_2034_MOESM9_ESM.docx-0-Protein
Caption: of Technology, Atlanta, USA. Gene expression was normalized to 6 housekeeping genes (Supplementary Table **1**)  Supplementary Table 1
Genes (43): GCLC SRXN1 MIF PLOD2 SLC12A2 GCLM ADAMTS15 KEAP1 ODC1 LTA4H SLC1A1 HAS2 OSR1 MMP14 ADAMTS1 MMP3 BDNF RPLP0 TIMP1 CCL2 ADAM17 IL6 RPL27 C3 CRTC1 SLC7A11 TPI1 GLO1 NQO1 GPX1 ADAM10 ITGB2 HIF1A SOD2 ICAM1 C4A STK39 MMP2 MMP1 CD163 MMP8 P4HA1 CREB1
